Paper: PMC6896358
Source: Rummagene, which extracts columns of genes from supplementary tables. Genes are given as human symbols even where the study used another organism, and not in the table's order.

Column: 12884_2019_Article_2586.nxml--Unnamed_0
Caption: expressed between healthy controls, women with untreated depression and women on antidepressant treatment (Table **3**)  Gene expression in placental tissue from healthy controls, women with untreated depression and women on antidepressant treatmentGeneNPY2RNGFHTR1AOXTRBDNFCRHNR3C1MAOATPH1RAF-1HTR3EROCK2AADCOXTSRD5A1ROCK1COMTTPH2HSD11B1CYP3A4CYP2D6GABRG2CYP1A2PTGDSHSD11B2SLC6A2SLC6A4CDH2NTRK1ALADNPY1RCREB1CRHBPABCB1VEGFAHTR7PGFCCKNTRK2VIP
Genes (39): NTRK1, SLC6A2, CREB1, TPH1, TPH2, ROCK2, HSD11B1, CRHBP, HTR7, HSD11B2, CYP3A4, CDH2, NTRK2, ROCK1, ABCB1, GABRG2, NPY1R, NPY2R, COMT, NR3C1, ALAD, SLC6A4, HTR1A, DDC, VEGFA, OXTR, PTGDS, NGF, CCK, HTR3E, CRH, SRD5A1, PGF, VIP, OXT, BDNF, CYP2D6, CYP1A2, MAOA

Column: 12884_2019_2586_MOESM1_ESM.docx-0-Gene_symbol
Caption: be involved in the pathophysiology of depression, and expressed in the placenta (Additional file **1**)  Additional file 1: Table S1. Gene symbols, gene names, TaqMan probes
Genes (46): CCK, YWHAZ, CYP2D6, AKR1C4, HTR7, SRD5A1, NGF, NTRK2, GABRG2, ABCB1, ALAD, CRH, ROCK2, BDNF, NR3C1, DDC, GAPDH, PTGDS, NTRK1, HSD11B2, ROCK1, SLC6A2, CREB1, OXTR, CDH2, NPY2R, TPH2, HSD11B1, VEGFA, CRHBP, TPH1, TOP1, RAF1, NPY1R, HTR1A, CYP3A4, CYP1A2, PGF, OXT, CRHR1, HTR3E, ACTB, VIP, NPY, SRD5A2, MAOA
